Gene lists read by software from the paper's tables and supplementary files (Rummagene). Names were converted to human gene symbols, whatever the organism studied; row order is not kept.

Genes (34): ANLN, BCL2, BIRC5, CCNB1, CDC6, CDH3, CEP55, EGFR, ERBB2, ESR1, FGFR4, FOXA1, FOXC1, GPR160, GRB7, KRT14, KRT17, KRT5, MELK, MIA, MLPH, MMP11, MYBL2, MYC, NAT1, NDC80, PGR, PHGDH, RRM2, SFRP1, SLC39A6, TMEM45B, TYMS, UBE2T
Column: 13059_2023_3104_MOESM5_ESM.xlsx-Hoja_1-Table_S4_Expression_trend_of_the_selected_34_PAM50_genes_and_the_number_of_times_it_was_found_to_have_a_significant_differential_expression
Caption: Next, we selected a subset of PAM**5**  Additional file 5: Table S4. Expression trend of the selected 34 PAM50 genes and the number of times it was found to have a significant differential expression

Paper: PMC10655485
